Source: Rummagene, which extracts columns of genes from supplementary tables. Genes are given as human symbols even where the study used another organism, and not in the table's order.

Genes (106): ABCB1, ABCG2, ADM, ADRA1B, AK3, AKAP12, ALDOA, ALDOC, ANKRD37, BHLHE40, BHLHE41, BNIP3, BNIP3L, CA12, CA9, CAD, CCN2, CCNG2, CD99, CDKN1A, CITED2, COL5A1, CP, CTSD, CXCL12, CXCR4, CYP2S1, DDIT4, EDN1, EGLN1, EGLN3, ENG, ENO1, EPO, ERO1A, ETS1, FAM162A, FECH, FN1, FURIN, GADD45B, GAPDH, GPI, GPX3, HIGD2A, HK1, HK2, HMOX1, HSP90B1, ID2, IGF2, IGFBP1, IGFBP2, IGFBP3, ITGB2, KDM3A, KDM4B, KRT14, KRT18, KRT19, LDHA, LEP, LOX, LRP1, MCL1, MET, MMP14, MMP2, MXI1, NAMPT, NDRG1, NOS2, NOS3, NPM1, NR4A1, NRN1, NT5E, P4HA1, P4HA2, P4HTM, PDGFA, PDK1, PFKFB3, PFKL, PGK1, PKM, PLAUR, PMAIP1, PPP5C, PROK1, RSBN1, SEC24A, SERPINE1, SLC2A1, STC2, TERT, TF, TFF3, TFRC, TGFA, TGFB3, TGM2, TMEM45A, TPI1, VEGFA, VIM
Column: 12864_2015_2169_MOESM10_ESM.xlsx-ZfPeaks_near_Human_HIF_targets-HIF_target_genes

Genes (11): ALDOA, BNIP3, EGLN1, EGLN3, ENO1, EPO, ERO1A, LDHA, MXI1, PFKFB3, VEGFA
Column: 12864_2015_2169_MOESM10_ESM.xlsx-Zf_vs_Hs_experimental_HREs-Unnamed_0

Genes (65): AHNAK, ALDOA, ALKBH5, ANKRD37, ARRDC3, ATP9A, BCL2L2, BHLHE40, CGA, CHD2, CLK3, DARS1, DNAJB6, EGFR, EGLN3, ELF3, ENO1, EVL, FAM162A, FOS, GBE1, GJA1, GPI, GPR37L1, GTF2IRD2B, HILPDA, ITGA5, KDM3A, KDM5B, KMT2E, KRT80, LDHA, MAF, MAX, MIDEAS, MRPS18A, MTFP1, NARF, NDRG1, NIBAN2, P2RY2, P4HA1, PDK1, PFKFB3, PFKFB4, PKM, PLOD2, PNRC1, POFUT4, QSOX1, RIPOR3, RSBN1, SAP30, SCARB1, SEMA4B, SLC2A3, SLC8A3, SNAPC1, STC2, TFF1, TNS1, TPCN2, VGLL4, ZFAT, ZNF395
Column: 12864_2015_2169_MOESM10_ESM.xlsx-ZF_vs_Top_Hs_Chipseq_peaks-Nearest_Gene

Genes (111): AGPAT5, AKAP10, ALDOC, ALOXE3, ANKRD37, ANKZF1, BHLHE40, BRK1, BUD23, CA9, CDC73, CLK3, COX20, CRKL, DARS1, DDIT4, DDX50, DENND1A, DHRS13, DNAJC30, DYRK1B, ENO1, ERCC6L2, FAM110C, FAM162A, FBL, FEM1C, FKBP15, FNTB, GAPDH, GBE1, GOLGA1, GTF2IRD2B, GUK1, HDHD5, HILPDA, HK2, IBA57, INSIG2, INTS1, JMJD6, KDM3A, KDM4B, LONP1, LPIN3, MAML1, MAP1LC3B, MAPK6, MIF, MIX23, MPI, MSANTD3, MTCH2, NAMPT, NARF, NCOA5, NUP58, ODR4, OXSM, OXSR1, P4HA1, P4HA2, PARD6B, PDK1, PFKFB4, PFKL, PGAM1, PLOD2, POFUT4, POU2F1, PPP1CB, PPP1R14B, PPP1R21, PPP1R3C, PPP2R1A, PSMD6, RAB6A, RAD51B, RAN, RAPGEF6, RASEF, RBPJ, RDH11, RIT1, RNF126, RSBN1, S100A10, SCD, SEC61G, SEPTIN7, SIAH2, SLC31A1, SLC35E1, SMC2, SNAPC3, SRSF3, STC2, TFRC, TMEM18, TMEM45A, TPR, TPT1, TRIM33, TRIM37, TRIOBP, UBA6, UBE2V2, VDAC1, WSB1, ZNF292, ZNF331
Column: 12864_2015_2169_MOESM10_ESM.xlsx-Hs_TSS_peaks_vs_ZF-Schödel_Genes_with_peaks_-_1Kb_from_TSS

Paper: PMC4642629
